Gene lists read by software from the paper's tables and supplementary files (Rummagene). Names were converted to human gene symbols, whatever the organism studied; row order is not kept.

Genes (94): ADAT3 ATP6V0A4 ATP6V1B1 ATP7B ATXN2 CERK CFTR CNPY3 COQ8A CPS1 CTBP2 CYP1B1 DKC1 DNAH11 DST ERBB3 EYS FAM161A FANCA FANCB FANCD2 FECH FMO3 FOXN1 GATA6 GNE GSDME GXYLT1 HYDIN IGSF3 INF2 INSR ITGA6 KCNQ2 KHDC3L KIAA0586 KMT2A KMT2C KMT2D L1CAM LAMA1 LPAR6 LRP5 LYST MAN1B1 MARS1 MCHR1 MCM3AP MEFV NAGA NEB NFIA NIN NOS1 NPC1 NPHP1 OPLAH OPTN OTOG PAX4 PAX8 PCNT PEX1 PPP1R3A PTPRQ RIMS2 RUNX2 SBF2 SCARF2 SCNN1G SCYL2 SEC24D SEPTIN9 SGCB SGCD SH3PXD2B SIL1 SIPA1L3 SLC10A1 SLC12A3 SYNE1 TNNT2 TNRC6A TPM2 TSPEAR TTN UGT1A1 USH2A VARS2 VEGFC VWF WHRN WNK1 ZNF644
Column: Table1.xlsx-Supplemental_Table-Gene_Name

Paper: PMC9727144
